Source: Rummagene, which extracts columns of genes from supplementary tables. Genes are given as human symbols even where the study used another organism, and not in the table's order.

Genes (1217): AARS1, ABCF2, ABHD11, ABHD4, ABRACL, ACAD11, ACBD7, ACLY, ACOT7, ACSS2, ACTB, ACTR1A, ACYP1, ADAM17, ADAMTS15, ADD3, ADGRA2, ADGRV1, ADM2, ADORA1, ADRA1D, ADRA2B, AHSA1, AK1, AKAP12, AKAP19, AKR1B1, AKR1B10, AKR1B15, AKR7A3, AKR7L, AKT3, ALAD, ALDH18A1, ALDH1A1, ALDOC, ALG12, ALG13, ALPK1, ALS2CL, ANAPC15, ANGEL1, ANK1, ANKRD54, ANOS1, ANXA3, AP1M1, AP1S1, AP2M1, AP2S1, APLP1, APPBP2, AQP3, ARF3, ARG2, ARHGAP12, ARHGAP26, ARHGDIA, ARHGEF26, ARHGEF39, ARHGEF4, ARHGEF6, ARK2C, ARL15, ARLN, ARMC6, ARMCX1, ARRB1, ASB13, ASF1B, ASIC2, ATAD3A, ATAD3B, ATF2, ATF3, ATF6, ATOSA, ATOX1, ATP10B, ATP1A4, ATP1B3, ATP2B1, ATP5MJ, ATP6V0E1, ATP6V0E2, ATP8A1, ATPAF2, ATXN1, AURKAIP1, AXIN2, B3GALT5, B4GALNT1, BAMBI, BAZ2B, BBC3, BCAT1, BCL2, BCL2L12, BCLAF3, BCOR, BDKRB2, BEND6, BEND7, BICDL2, BIRC5, BMAL1, BMERB1, BMP7, BMPR1B, BNIP3L, BRI3BP, BRWD3, BTBD19, BTG1, BTN3A1, C12orf75, C17orf107, C1GALT1, C1QL1, C1orf21, C5AR1, C6orf136, C9orf40, CA1, CA12, CA3, CALB1, CALB2, CALR, CAMK2B, CAMKK1, CARHSP1, CARS2, CASK, CASP14, CASP5, CATSPERE, CBR3, CBX5, CCDC144A, CCDC149, CCDC191, CCDC28A, CCDC3, CCDC69, CCDC74A, CCDC80, CCDC81, CCDC86, CCDC91, CCDC92, CCL7, CCN2, CCN5, CCND3, CCNE1, CCNE2, CCNF, CCNG2, CCNI, CCNL2, CCNP, CCR7, CD180, CD320, CD6, CD99L2, CDC14A, CDC25A, CDC25B, CDC42EP3, CDCA4, CDCA5, CDCA7, CDK19, CDK2AP1, CDKL2, CDKN2B, CEACAM19, CEBPG, CEMIP, CENPB, CENPO, CENPX, CEP85, CERS6, CFAP43, CFAP45, CFL1, CHAF1A, CHAF1B, CHCHD1, CHCHD2, CHMP1A, CHST14, CHST3, CIAO2A, CIAPIN1, CIDEB, CIITA, CKB, CLCA2, CLCN3, CLDN8, CLDN9, CLIC4, CLIP3, CLK4, CLSPN, CLTRN, CLUH, CMKLR2, CMPK2, CNNM1, CNP, CNTNAP3B, COBLL1, COL18A1, COL28A1, COMMD4, COX17, COX6B1, COX7B, COXFA4L2, CPEB2, CPEB3, CPNE2, CPS1, CPT1A, CRACDL, CREB5, CREBRF, CRELD1, CRIP2, CRY2, CSF1, CSF2, CSGALNACT2, CTF1, CTNNBIP1, CTNS, CTSE, CTSV, CXCL14, CXCL6, CXCL8, CXCR2, CYB5R3, CYBRD1, CYP1B1, CYP27C1, CYP4V2, DAG1, DAPL1, DCTN3, DCTPP1, DDX11, DDX54, DENND2B, DERL2, DGKE, DHCR24, DHFR, DIAPH1, DISP2, DKK2, DLG1, DLX1, DLX2, DLX3, DMAC1, DMGDH, DMRT2, DNAAF5, DNAI4, DNAJC11, DNAJC22, DNAJC5, DNASE1L2, DOCK3, DOLK, DPF1, DRC8, DSCC1, DTL, DTX3, DUSP8, DUSP9, DUT, DYNC1I1, DYNC2I2, DZANK1, E2F1, E2F2, E2F8, EBF1, EDN1, EEPD1, EFHD2, EFNB1, EFNB2, EFR3B, EI24, EIF1, EIF4E, EIF5A, EIF5AL1, EML3, EML5, EMX2, ENDOD1, EPAS1, EPB41, EPB41L5, EPHB2, EPN3, EPSTI1, ERAP1, ERFE, ERN1, ERO1B, ERP27, ERRFI1, ESRP1, EXOSC2, EXPH5, EXT2, EXTL3, F3, FAABTP, FAAP24, FABP4, FABP5, FAM107B, FAM111B, FAM167A, FAM227A, FAM227B, FAM24B, FAM50B, FASN, FAT3, FBXL20, FBXL3, FBXO16, FBXO30, FBXO36, FCRL2, FERMT2, FFAR4, FGD4, FGF2, FGFBP1, FGFR3, FHL2, FIBIN, FKBP4, FKBP5, FLVCR2, FLYWCH1, FMNL3, FN3KRP, FOSB, FOXL1, FOXN1, FOXRED1, FOXRED2, FSCN1, FSTL1, FTH1, FTSJ3, FURIN, FUT3, FZD8, GABARAPL1, GABBR1, GABRQ, GADD45A, GALC, GALNT7, GARIN1A, GARS1, GAS2L1, GBGT1, GCC2, GCLC, GEMIN6, GFPT1, GINS1, GINS3, GINS4, GJB6, GKAP1, GLB1L2, GLRX, GM2A, GMNN, GNA11, GOLGA5, GPER1, GPR15LG, GPR179, GPR3, GPRC5A, GPRC5B, GPRIN1, GPX8, GRAMD4, GRB2, GRHL3, GRWD1, GSTM2, GUCD1, GULP1, GYS1, H2AX, H2AZ2, H2BC14, H3C1, H3C6, H3C8, H4C8, HAND1, HAPLN3, HARS1, HAS2, HASPIN, HAUS5, HBP1, HCFC1, HDAC1, HDGF, HDHD5, HDIP1, HELLS, HES2, HGH1, HIPK2, HIRA, HIVEP3, HMBOX1, HMCES, HMGN2, HMOX1, HNF4A, HNRNPAB, HNRNPF, HR, HRH1, HS3ST1, HSP90B1, HSPA2, HSPA4L, HSPA5, HSPA8, HTRA1, HYAL3, HYOU1, IARS1, ICMT, ID3, IDH1, IDH2, IDH3B, IER3, IFITM10, IFITM2, IFRD1, IL1R1, IL20RB, IL33R, IL4R, IL6ST, ILF3, IMP3, INSYN1, IQCC, IQGAP2, JADE2, JDP2, JUN, KANK4, KANSL1L, KAT6B, KATNB1, KAZALD1, KAZN, KBTBD4, KCNC4, KCNG1, KCNH4, KCNIP4, KCNJ15, KCNK10, KDM7A, KHSRP, KIAA0930, KIAA1755, KIF26A, KIT, KLF12, KLF9, KLHDC7A, KLHDC7B, KLHL18, KLHL24, KLHL3, KLHL6, KLRD1, KMT5B, KPLCE, KPNA2, KRABD5, KREMEN1, KRT1, KRT3, KRT76, KRT77, L1CAM, LAD1, LAMA3, LAMP3, LAMTOR5, LARP1B, LARP6, LCA5, LCE3E, LCMT2, LDHA, LETM1, LGALS4, LGR5, LIMK1, LMNB1, LMNB2, LMO7, LNX2, LOXL1, LPCAT1, LPIN2, LRG1, LRRC20, LRRC32, LRRC7, LRRTM2, LRWD1, LURAP1L, LY6E, LYNX1, LYPD3, LYSMD4, MAB21L3, MAD1L1, MAD2L2, MAFB, MALL, MAMDC4, MANF, MAP1LC3B, MAP2K1, MAP2K3, MAP3K5, MAPK10, MARS2, MATN3, MBNL2, MBTD1, MCM10, MCM3, MCM4, MCM7, MCMBP, MDGA1, MED24, MED31, MET, MEX3C, MFN2, MGAT4A, MIA3, MICAL2, MICAL3, MICOS10, MILR1, MINDY2, MKI67, MKNK2, MLLT11, MMP1, MMP13, MOSPD1, MOSPD2, MPP1, MPP2, MRAS, MRI1, MRPL14, MRPL18, MRPL20, MRPL27, MRPL4, MRPL49, MRPS12, MRPS23, MRPS28, MRTO4, MSN, MSRB3, MTCL2, MTMR3, MVK, MXI1, MXRA5, MYADM, MYB, MYBL2, MYCBP, MYLK2, MYO19, MYOCD, MYORG, NABP1, NACC1, NAV2, NAV3, NBEA, NCAPD2, NCLN, NCR3LG1, NCS1, NDRG2, NDUFA1, NDUFA8, NDUFAF8, NDUFB2, NDUFB4, NDUFS5, NEDD4, NEDD8, NEK6, NES, NEU3, NFIC, NFIL3, NFKBIA, NFS1, NIPAL2, NLRP2, NLRP7, NME1, NMRK1, NOP16, NPAS2, NPFFR1, NPLOC4, NPPB, NRARP, NRGN, NRM, NTF4, NUAK1, NUAK2, NUDT5, NUDT8, NUP188, NUP210, NWD2, NYAP2, OAS3, OAT, OGA, OGDH, OGT, OLR1, OPHN1, ORMDL1, OSBP2, OSR2, OVOL1, P2RY1, P4HA1, PABPC1L, PABPC4L, PADI3, PAK3, PANK4, PAPPA2, PAQR4, PAQR6, PAX5, PCDH18, PCDH7, PCDHGC3, PCLAF, PCMTD1, PCNA, PDE5A, PDE6D, PDIA6, PDLIM5, PDZK1, PEBP1, PFDN6, PFKFB3, PGAM1, PGAM4, PGK1, PGP, PHB1, PHC1, PHEX, PHF11, PHF19, PHF21A, PHLDB2, PIGA, PITX1, PIWIL1, PKD1L2, PKP2, PLA2G4A, PLA2G4F, PLA2G6, PLAG1, PLAT, PLCXD1, PLCXD3, PLD1, PLEKHA7, PLEKHA8, PLIN3, PLK1, PLPP3, PLPP5, PLXNA4, PNISR, PNP, PNPLA2, PNRC1, POC1A, PODNL1, POFUT4, POLD3, POLDIP2, POLE, POLE4, POLH, POLR1A, POLR2E, POLR2K, POLRMT, POMP, PPIF, PPIH, PPM1E, PPM1G, PPM1K, PPP1R10, PPP1R3B, PPP2R1A, PPP2R2C, PPP5C, PRAG1, PRDM8, PRDX2, PRELID1, PRICKLE2, PRKAB2, PRKACA, PRKAR1B, PRKAR2A, PRKCG, PRPS1, PRR15, PRRT4, PRSS16, PRXL2B, PSD4, PSG1, PSG5, PSMB2, PSMB5, PSMC3IP, PSMD11, PSMD13, PSMD3, PSMD8, PSME3, PSORS1C1, PTAFR, PTDSS1, PTGIS, PTGS1, PTP4A1, PTPN14, PTPRM, PTPRR, PUF60, PUSL1, PXDC1, PYCR1, PYCR3, QRICH2, RAB11FIP1, RAB1B, RAB30, RAB38, RAB3A, RAB5C, RAB6A, RAB8B, RAD51, RALGPS2, RAN, RANBP1, RAPGEF2, RBCK1, RBM3, RBMS3, RCAN1, RCC1, RCN1, RELT, RFC2, RFTN2, RFWD3, RFX3, RGS7, RHBDL1, RHEBL1, RHOB, RHOBTB2, RHOQ, RIBC2, RIC3, RIMKLB, RIOK3, RMI2, RMND1, RND3, RNF144B, RNF146, RNF152, RNF217, RNF38, RNF43, RNFT2, ROR2, RORA, RPA3, RPP25, RPS6KA1, RPS6KA4, RPS6KA6, RPS6KB2, RRM2, RRP36, RTN4RL1, RWDD2A, S100A2, S100A7A, SAC3D1, SACK1A, SACK1D, SALL4, SAMD1, SAMD11, SAMD12, SAMD4A, SAPCD2, SARAF, SARS1, SCARA3, SCEL, SCGB1A1, SCN3B, SCNN1G, SDC1, SECISBP2L, SEL1L, SELENON, SELENOS, SEM1, SENP8, SEPHS1, SERAC1, SERINC1, SERP1, SERPINF1, SF3B3, SF3B5, SFN, SFXN1, SGPP1, SGSM1, SGTB, SH3BGRL2, SH3BP5, SHMT1, SIAH1, SIAH3, SIGMAR1, SIPA1L2, SKIL, SKP2, SLAMF7, SLBP, SLC10A5, SLC16A1, SLC22A15, SLC22A3, SLC25A15, SLC25A19, SLC25A22, SLC25A27, SLC25A29, SLC25A36, SLC27A4, SLC29A1, SLC30A4, SLC33A1, SLC35A4, SLC35B1, SLC38A2, SLC41A2, SLC43A1, SLC4A8, SLC5A1, SLC6A11, SLC6A6, SLC6A9, SLC7A8, SLCO2A1, SLITRK2, SLX4, SMAD6, SMAD9, SMAP2, SMARCA4, SMIM14, SMIM20, SMIM3, SMOC2, SMPD4, SNRPB, SNRPC, SNRPD1, SNRPG, SNTA1, SNX24, SNX29, SOD2, SORD, SOS2, SOST, SOSTDC1, SOX2, SOX4, SP6, SPC24, SPCS2, SPIN3, SPIN4, SPOCK1, SPOCK2, SPTB, SQSTM1, SRM, SRSF1, SSBP3, ST14, ST3GAL6, STARD7, STIP1, STK38, STK38L, STMN3, STOML1, STX7, SULF1, SUMO3, SUN2, SUV39H1, SYBU, SYNE1, SYNGR3, SYT1, SYT11, SYT12, SYT15, TAF1D, TAGLN2, TBCK, TBL3, TBX19, TCAIM, TCEA1, TCF12, TCFL5, TELO2, TENT4B, TENT5A, TERT, TES, TFAP4, TFCP2L1, TFDP1, TFPI2, TGFB3, TGIF1, THAP8, THEM6, THOC3, TIA1, TIGAR, TIMELESS, TIMM22, TIMM23, TIPE1, TK1, TLCD2, TLCD3B, TLE3, TLL1, TLR3, TMC1, TMC4, TMED7-TICAM2, TMEM106C, TMEM109, TMEM125, TMEM139, TMEM184A, TMEM201, TMEM256, TMEM260, TMEM263, TMEM37, TMEM52B, TMEM64, TMEM87B, TMPRSS11A, TMPRSS2, TMT1A, TMTC2, TNFRSF11B, TNFRSF13C, TNFRSF19, TNFSF15, TNFSF9, TNS4, TOMM34, TOMM40, TOMM40L, TONSL, TOR3A, TP53INP1, TP73, TPI1, TPM3, TPRG1, TRAF3, TRAM1, TRAP1, TRAPPC1, TRAPPC9, TRIB1, TRIB3, TRIM22, TRIM5, TRIP13, TRMT112, TRPV5, TRUB2, TSPAN2, TSPYL2, TSTD2, TTBK2, TTC22, TTLL11, TTLL12, TUBA1B, TUBB, TUBB2A, TUBB4B, TUBB6, TUBGCP5, TXNRD1, TYMS, TYRO3, TYSND1, U2AF2, UBAC1, UBASH3B, UBE2L3, UBE2N, UBE2Q2, UBE2S, UBL4A, UBL5, UBQLNL, UBR7, UBTD2, UCK2, UFD1, UFM1, UGDH, ULBP1, ULK1, UNC5B, UNG, UPF1, UQCR10, USB1, USP25, USP5, USP54, VAMP4, VAMP8, VANGL1, VCAM1, VDR, VEGFA, VEZF1, VGLL3, VOPP1, VSNL1, VSX2, WARS1, WDR4, WDR48, WDR5, WDSUB1, WNK2, WNT11, WNT4, WSB1, XAF1, XPC, XRCC2, XRCC3, XRRA1, YIPF4, YPEL5, ZBED3, ZBTB10, ZBTB21, ZBTB38, ZBTB8A, ZC2HC1A, ZC3H12A, ZC3H4, ZDHHC17, ZFAND1, ZFP90, ZFR, ZHX3, ZKSCAN1, ZKSCAN8, ZMYM5, ZNF112, ZNF135, ZNF140, ZNF182, ZNF189, ZNF19, ZNF197, ZNF211, ZNF224, ZNF226, ZNF260, ZNF285, ZNF300, ZNF329, ZNF367, ZNF391, ZNF426, ZNF431, ZNF449, ZNF506, ZNF528, ZNF548, ZNF549, ZNF550, ZNF558, ZNF561, ZNF569, ZNF570, ZNF583, ZNF594, ZNF605, ZNF610, ZNF616, ZNF627, ZNF630, ZNF664, ZNF674, ZNF701, ZNF703, ZNF711, ZNF713, ZNF750, ZNF75A, ZNF772, ZNF773, ZNF83, ZNF84, ZNF844, ZNF91, ZNF93, ZNRF3, ZSCAN18, ZSCAN29, ZSCAN30, ZSCAN31, ZSWIM6, ZXDB
Column: 204_2021_3084_MOESM5_ESM.xlsx-7_weeks-Unnamed_2
Caption: Supplementary file5 (XLSX 135 kb)

Genes (396): ABCB1, ACSBG1, ACSS2, ACTBL2, ACTL10, ADAM12, ADAM19, ADAP2, ALDH2, ALX3, ANGPTL4, ANKS1B, ANOS1, ANTKMT, AOC1, ARHGAP25, ARHGAP28, ARHGEF38, ARHGEF40, ARHGEF9, ARRB1, ARRDC4, ASB14, ASIC2, ATG10, ATP10B, ATP6V1C2, BAIAP3, BBLN, BBOF1, BCAN, BCL2, BDKRB2, BEND7, BEST1, BHLHE41, BICDL1, BMPER, C19orf33, C1QTNF3, CA2, CACNG6, CALB2, CALD1, CALML5, CAPN15, CAPN5, CAPN8, CASKIN1, CASQ2, CATSPERG, CAV1, CCBE1, CCDC3, CCDC40, CCDC73, CCDC80, CCDC85A, CCDC85B, CCL22, CCNO, CD200R1, CD70, CDH4, CDH5, CDK14, CEACAM5, CEACAM6, CEACAM7, CEMP1, CERS3, CFAP184, CFH, CHPF, CHRM3, CLCA4, CLDN3, CLIC5, CLU, CLVS1, CMPK2, CNTD1, CNTN1, CPM, CPNE8, CREB5, CRISPLD2, CRTAC1, CRTC1, CSTA, CTH, CTXN1, CXCL8, CXCR5, CYB5R2, CYP24A1, CYP26B1, CYP2C8, CYP2U1, CYSRT1, DBN1, DCLK2, DCN, DDX60, DGKG, DHRS9, DIO2, DLL3, DOK5, DUOXA2, DUSP8, DYRK3, DYSF, EDA, EGR1, EMILIN3, ENPP4, ENPP5, ENTREP1, EPHA10, ESAM, FAXDC2, FBN2, FBXO32, FDFT1, FEM1A, FLI1, FNDC10, FOXB1, FOXO1, FRAS1, FRMPD3, FSD2, FSIP1, FUOM, FYN, GABRP, GABRQ, GBP2, GBP4, GDF9, GDPD1, GJA1, GJA5, GJB2, GJB6, GKN1, GLCCI1, GLIPR1, GNAO1, GNG10, GNG5, GPC4, GPM6A, GPNMB, GPRC5B, GPRIN2, GPS2, HCAR2, HCN4, HECW2, HES2, HHIPL2, HIC1, HIP1, HMGCS1, HNF4G, HOGA1, HSPG2, HTRA1, ID2, IDI1, IFI44, IGDCC3, IGFBP2, IGFBP3, IGFBP5, IHH, IL20RB, IL7R, INHBA, IQGAP2, IRAK2, IRX1, ITGA4, JOSD2, JUN, JUNB, KANK4, KCNK10, KCNS3, KCTD12, KLF9, KLHL5, KRT1, KRT6A, LAMA4, LCN2, LCTL, LDLRAD2, LHFPL5, LRP2, LRRC75A, LSMEM2, LUM, MAFB, MAN1A1, MARCKSL1, MCOLN3, MCRIP1, MEIOC, MGLL, MIF, MMEL1, MMP13, MMP24, MPL, MRPL12, MSMO1, MSX1, MT2A, MTCL1, MTFP1, MUC16, MXD3, MYL9, MYLK2, NAV2, NBEA, NCF2, NCKAP5L, NDRG1, NEDD9, NFIB, NFIX, NOS1, NPAS2, NPDC1, NPNT, NPPB, NPTXR, NR1I3, NR4A3, NR5A2, NRG2, NRGN, OASL, OSBP2, OXGR1, P2RY1, PADI1, PANX2, PARM1, PCDHB14, PCDHGA10, PCDHGB7, PDCD1LG2, PDE3A, PDK4, PEG10, PGGHG, PGM2L1, PHETA2, PHGR1, PITX2, PKD2L2, PKHD1, PKIA, PLA2G2A, PLAC8, PLAT, PLSCR4, PLXND1, PMFBP1, POU3F1, PPIC, PRKCG, PROKR2, PSAT1, PSIP1, PTGFR, PTGS1, PTGS2, PTPRG, PTRH1, PXDN, RAPGEF4, RAVER1, RBM24, REEP6, RFLNB, RIN1, RIPOR2, RNF224, RPS6KL1, RSAD2, RSPH1, RYR1, S100A14, S100A7, S100A9, SCAND1, SCCPDH, SCIN, SDR16C5, SELENOH, SEMA3D, SGK2, SHROOM1, SIPA1L2, SLA2, SLAIN1, SLAMF7, SLC16A14, SLC17A8, SLC2A3, SLC3A1, SLC41A2, SLC5A10, SLC6A14, SLC7A8, SLITRK5, SLITRK6, SMOC2, SMPD3, SNX32, SOCS2, SOST, SOX2, SPATA17, SPATA21, SPEG, SPINK6, SPOCD1, SPOCK2, SPRR3, SPTBN5, SSBP2, SSTR1, STARD4, STMN3, STOM, STRA6, SV2C, SYNPO2, SYT7, SYTL2, TAGLN, TDRP, TFCP2L1, TGM4, TGM5, TIMP3, TJP2, TLE2, TMC4, TMEM140, TMEM154, TMEM156, TMEM200C, TMOD1, TMPRSS2, TNFAIP3, TNFRSF10D, TNFSF9, TPGS1, TPPP3, TRAF1, TREH, TRIM31, TRIML2, TRPC4, TSPAN12, TTC39B, TXNIP, UBALD1, UCN2, VAX2, VGLL1, VSNL1, WASF3, WDR38, WDR86, WNT5A, WNT5B, XYLT1, ZC4H2, ZDHHC12, ZDHHC2, ZDHHC21, ZFP42, ZFPM1, ZNF114, ZNF726, ZNF775, ZSCAN31
Column: 204_2021_3084_MOESM5_ESM.xlsx-19_weeks-Unnamed_2
Caption: Supplementary file5 (XLSX 135 kb)

Genes (260): AARS1, ACAP3, ACSBG1, ACTN4, ADAMTSL4, ADH7, ADM2, AGBL1, AGRN, ALPG, AMDHD2, AMOT, APCDD1L, ARG2, ARHGDIA, ARHGEF25, ARRDC4, ATAD3B, ATF7IP2, ATOSB, ATP2A3, B3GNT7, BCAM, BCO2, BHLHE41, C10orf62, C20orf96, C21orf58, CALR, CARD10, CASTOR2, CBLN2, CCNB1IP1, CD200R1, CDKL2, CEACAM7, CEBPB, CEP170B, CHAC1, CHCHD5, CHP2, CLIC4, CLN6, CLUH, COL8A1, CORO1B, COXFA4L2, CPSF1, CRELD1, CRELD2, CSPG4, CTF1, CYP26B1, DDIT3, DDX11, DDX54, DERL2, DGCR6L, DLX1, DNAJB11, DNAJB9, DNAJC3, DNMT3B, EDEM1, EEFSEC, EIF1, EIF2AK3, EPOP, ESPL1, EVPL, FAM107B, FBXL18, FDXR, FES, FGF1, FGF5, FGFR3, FHIP2B, FILIP1L, FMO2, FOXP4, FRAS1, FURIN, FZR1, GABBR2, GDPD2, GFPT1, GGT6, GLCCI1, GPC1, GSDMD, GUCY1A2, GUK1, GULP1, H2BC12, HBEGF, HCFC1, HIC2, HKDC1, HOMER2, HOXA13, HOXC5, HSD11B2, HSP90B1, HYOU1, ID3, IKBKG, IL1A, IL1RAPL2, IL22RA1, KANK4, KCNK2, KIF7, KLHDC7B, KLHL22, KRT1, KRT77, LCN12, LMAN1, LOXL4, LRRC17, LY6D, LYPLA2, MAGT1, MAMDC2, MAP2, MAP3K6, MITF, MKI67, MMP15, MOB3B, MSTN, MTCL2, MTMR4, MUC3A, MYH10, MYO3B, MYPN, NLRC5, NLRX1, NR5A2, NTN1, ONECUT3, ORAI3, P2RY2, PABPC4L, PADI2, PAPPA, PARP10, PCDHAC1, PCDHGA11, PCOLCE2, PDIA3, PDIA4, PDIA6, PGPEP1, PHLDA1, PHRF1, PIEZO1, PIEZO2, PIM2, PKIA, PLEC, PNLIPRP3, PPM1F, PPM1K, PPM1M, PRKAA2, PRPH, PSAT1, PSIP1, PTPRG, PTPRR, PTPRT, PUSL1, PXDN, RARRES1, RASSF8, RGS19, RHOQ, RHOT2, RIPPLY3, RNF144B, RPS6KA2, RPTOR, S100A8, SAMD12, SAMD4A, SATB1, SCARA3, SEC24D, SECTM1, SEL1L, SELENOK, SERPINE2, SH3GL1, SHKBP1, SKIL, SLC16A14, SLC16A2, SLC1A4, SLC35D4, SLC39A14, SLC4A11, SLC6A16, SLC6A2, SLC9A4, SLITRK5, SLX4, SNCAIP, SPOCD1, SPRR1A, SPRYD3, SPSB1, ST6GAL1, STAT5A, STC2, STMN3, STOML1, SUSD2, SYCP2, TCHHL1, TECPR1, TENM4, TFCP2L1, TFPI2, TGFB2, TMED7, TMEM125, TMEM200C, TMEM41B, TMEM54, TMT1B, TNFSF18, TRIM58, TRMT2A, TRPM4, TSC22D3, TSSC4, TUBGCP6, TXNIP, UGDH, VEGFA, VEGFC, VPS18, WARS1, WIPI1, XBP1, XPOT, ZC4H2, ZDHHC12, ZDHHC2, ZFP42, ZNF142, ZNF555, ZNF675, ZNF681, ZNF682, ZNF726, ZNF738
Column: 204_2021_3084_MOESM5_ESM.xlsx-28_weeks-Unnamed_2
Caption: Supplementary file5 (XLSX 135 kb)

Paper: PMC8241660
